Gene lists read by software from the paper's tables and supplementary files (Rummagene). Names were converted to human gene symbols, whatever the organism studied; row order is not kept.

Genes (6): CFP, CSF2RA, MAGT1, POLA1, WAS, XIAP
Column: v1.xml-Table_III-XL

Paper: PMC5074686
